Source: Rummagene, which extracts columns of genes from supplementary tables. Genes are given as human symbols even where the study used another organism, and not in the table's order.

Genes (9): CCL2 CCL5 CSF2 CXCL2 CXCL8 IL1A IL6 LIF VEGFA
Column: 42003_2024_6978_MOESM5_ESM.xlsx-Fig6-fold-change

Paper: PMC11455985
